Paper: PMC12634442
Gene lists read by software from the paper's tables and supplementary files (Rummagene). Names were converted to human gene symbols, whatever the organism studied; row order is not kept.

Column: 41375_2025_2774_MOESM2_ESM.xlsx-S3_-_SNVs_small_INDELS-Unnamed_1
Genes (70): ARID1A, ASXL1, ASXL2, AXIN2, BCOR, BCORL1, BRAF, CBL, CCND3, CEBPA, CIC, CREBBP, CSF1R, CSF3R, CTCF, DHX15, DNM2, DPF2, EP300, ETV6, EZH2, FBXO11, FBXW7, FLT3, GATA1, GATA2, GNAS, HERC2, HNRNPK, IDH1, IDH2, IKZF1, IRF8, JAK1, JAK2, JAK3, KDM6A, KIT, KMT2C, KRAS, MGA, MYC, MYCN, NF1, NIPBL, NOTCH1, NRAS, PDGFRA, PHF6, PIK3R1, PMS2, PTPN11, RAD21, RB1, RUNX1, SETD1A, SETD2, SF3B1, SMC1A, SPI1, SRSF2, STAG2, STAT5B, TET2, TP53, U2AF1, WT1, ZBTB7A, ZFP36L2, ZRSR2

Column: 41375_2025_2774_MOESM2_ESM.xlsx-S4A_-_GR_Gene_List-Unnamed_1
Genes (28): CEBPA, CHEK2, CLPB, CSF3R, CTC1, CTLA4, CTNNA1, CTR9, CXCR4, CYCS, DDX41, DHX34, DICER1, DIS3L2, DKC1, DNAJC21, DNMT3A, EFL1, ELANE, ELP1, EPCAM, EPO, ERCC4, ERCC6L2, ETV6, EXT1, EXT2, FANCA

Column: 41375_2025_2774_MOESM2_ESM.xlsx-S4A_-_GR_Gene_List-Unnamed_2
Genes (28): FANCB, FANCC, FANCD2, FANCE, FANCF, FANCG, FANCI, FANCL, FANCM, FBXW7, FH, FLCN, FLI1, G6PC3, GATA1, GATA2, GFI1, GPR161, GREM1, HAX1, HLTF, HOXA11, HRAS, IKZF1, IKZF5, JAGN1, KIF1B, KIT

Column: 41375_2025_2774_MOESM2_ESM.xlsx-S4A_-_GR_Gene_List-Unnamed_3
Genes (28): KRAS, LAMTOR2, LIG4, LYST, LZTR1, MAD2L2, MAP2K1, MAP2K2, MAX, MDM4, MECOM, MEN1, MET, MITF, MLH1, MPL, MRAS, MSH2, MSH3, MSH6, MUTYH, MYH9, MYSM1, NAF1, NBN, NF1, NF2, NHP2

Column: 41375_2025_2774_MOESM2_ESM.xlsx-S4A_-_GR_Gene_List-Unnamed_4
Genes (27): NOP10, NPM1, NRAS, NTHL1, NYNRIN, PALB2, PARN, PAX5, PDGFRA, PHOX2B, PMS2, POLD1, POLE, POT1, PRF1, PRKAR1A, PTCH1, PTCH2, PTEN, PTPN11, RAB27A, RAD51, RAD51C, RAD51D, RAF1, RB1, RBM8A

Column: 41375_2025_2774_MOESM2_ESM.xlsx-S4A_-_GR_Gene_List-Unnamed_5
Genes (27): RECQL4, REST, RET, RIT1, RPL11, RPL15, RPL18, RPL26, RPL27, RPL3, RPL31, RPL35, RPL35A, RPL5, RPL9, RPLP0, RPS10, RPS15A, RPS17, RPS19, RPS20, RPS24, RPS26, RPS27, RPS28, RPS29, RPS7

Column: 41375_2025_2774_MOESM2_ESM.xlsx-S4A_-_GR_Gene_List-Unnamed_6
Genes (28): RRAS, RRAS2, RTEL1, RUNX1, SAMD9, SAMD9L, SBDS, SDHA, SDHAF2, SDHB, SDHC, SDHD, SH2D1A, SHOC2, SLC37A4, SLX4, SMAD4, SMARCA4, SMARCB1, SMARCE1, SOS1, SOS2, SPRED1, SRP54, SRP72, STAT3, STK11, SUFU

Column: 41375_2025_2774_MOESM2_ESM.xlsx-S4A_-_GR_Gene_List-Unnamed_7
Genes (23): TAFAZZIN, TCIRG1, TERT, THPO, TINF2, TMEM127, TP53, TRIM28, TRIM37, TSC1, TSC2, TSR2, TUBB1, UBE2T, USB1, VHL, VPS13B, VPS45, WAS, WRAP53, WT1, XRCC2, ZFPM1

Column: 41375_2025_2774_MOESM2_ESM.xlsx-S5B_-_Focal_CNVs-Unnamed_1
Genes (20): BCOR, CBL, CDKN2A, CDKN2B, CDKN2C, EBF1, EED, ELF1, ETV6, KMT2C, KMT2D, NF1, PHF6, RAD52, RB1, RUNX1, STAG2, SUZ12, TBL1XR1, ZBTB7A
